Paper: PMC11549673
Source: Rummagene, which extracts columns of genes from supplementary tables. Genes are given as human symbols even where the study used another organism, and not in the table's order.

Column: DataSheet1.docx-0-TARGET
Genes (13): PTGDR2 KLRD1 CRLF2 PTPRC CD14 CD19 CD34 IL7R IL3RA KLRB1 CD4 CLEC4C CD69
